Paper: PMC9853064 (part 5 of 11)
Source: Rummagene, which extracts columns of genes from supplementary tables. Genes are given as human symbols even where the study used another organism, and not in the table's order.

Column: DataSheet_2.xlsx-c16-gene
Caption: as determined by Seurat’s FindAllMarkers, across all clusters. Complete gene lists are given in **Supplementary File 2**  Click here for additional data file
Genes (902): ABHD17A, ABHD4, ABI3, ABRAXAS1, ABTB1, ACAA1, ACTR2, ADD3, ADORA2B, AFF3, AGPAT2, AHI1, AHNAK, AKAP9, AKIRIN1, AKIRIN2, AKR1B1, ALDH5A1, AMN1, ANKH, ANKRD12, ANKRD26, ANP32A, ANP32E, ANXA6, APEX1, APOL3, ARB2A, ARGLU1, ARHGAP15, ARHGAP24, ARHGAP25, ARHGAP27, ARHGDIB, ARHGEF1, ARHGEF3, ARHGEF6, ARID1A, ARID4B, ARID5B, ARL5A, ARL6IP4, ARMC2, ARPC3, ARPC5L, ASCC1, ASH1L, ATAD2, ATF2, ATF4, ATOSA, ATP13A2, ATP2A3, ATP5F1A, ATP8A1, ATP8B2, ATRX, B3GNT2, B3GNT5, BANF1, BANK1, BATF, BAZ1B, BBX, BCL11A, BCL7B, BCL7C, BCLAF1, BDP1, BHLHE41, BICRAL, BIN1, BIN2, BIRC6, BLK, BLNK, BLTP3B, BMI1, BOD1L1, BORCS5, BPTF, BRCA2, BRD2, BRPF1, BTBD8, BTF3, BTG1, BTK, BTLA, BUB3, C1QBP, C2CD5, CAB39L, CALCOCO1, CALM2, CAMK2D, CAPG, CAPN7, CARD11, CARHSP1, CARS2, CASC3, CAST, CBLB, CBX5, CBX7, CCDC50, CCDC6, CCDC69, CCND2, CCND3, CCNQ, CCSER2, CD180, CD19, CD200R1L, CD22, CD27, CD37, CD48, CD52, CD53, CD69, CD72, CD79A, CD79B, CD82, CDC5L, CDCA7L, CDH17, CDIP1, CDK5RAP2, CDKN2AIP, CDV3, CEBPZ, CEP57, CEP78, CEP95, CEPT1, CERS4, CETN2, CETN3, CHCHD10, CHD1, CHD4, CHD7, CIAPIN1, CLIC1, CLK1, CLK4, CNBP, CNN2, CNOT6L, CNP, CNPY3, CNR2, COBLL1, COG3, COIL, COMMD1, COQ2, CORO1A, COX4I1, COX6A1, CPNE1, CR2, CRBN, CREB1, CREBBP, CREBRF, CREBZF, CRIM1, CRYBB1, CRYBG1, CSDE1, CSK, CTBP1, CTCF, CTPS2, CTR9, CUX1, CWC15, CXCR4, CXCR5, CXXC5, CYB561A3, CYBA, CYBB, CYFIP2, CYSLTR1, DALRD3, DCAF8, DCP2, DDIT3, DDX17, DDX21, DDX39A, DDX46, DDX5, DDX50, DDX6, DEF6, DEK, DENND2D, DENND5B, DENR, DERL3, DGKA, DGKZ, DHFR, DHRS9, DHX30, DHX36, DMXL1, DNAJA2, DNAJB2, DNAJC10, DNAJC2, DNAJC8, DNASE2, DNMBP, DOCK2, DOCK8, DOCK9, DTX1, DTX3, DUSP11, DYNLL2, EAF2, EAPP, EEF1A1, EEF1B2, EEF1D, EEF1G, EEF2, EGLN3, EHBP1, EHD3, EIF2S3, EIF3E, EIF4A2, EIF4G2, EIF4G3, EIF5, ELK3, ELL3, ELMO1, EMC9, EP400, EPC2, EPN1, ERCC6, ERCC6L2, ERO1B, ESCO1, ETS1, EVL, EXOSC10, EXOSC6, EZH1, EZR, FADS3, FAIM, FAM107B, FAM135A, FAM13B, FAM3C, FAM76A, FAM76B, FANCM, FAU, FBXL3, FBXO25, FCER2, FCGR2B, FCHO1, FCMR, FCRL1, FCRL3, FCRL4, FCRLA, FGD3, FGFR1OP2, FHOD1, FIP1L1, FIS1, FLI1, FMNL3, FNBP4, FOXP1, FUS, GALNT6, GAPT, GCNT2, GDI2, GGNBP2, GIGYF1, GIMAP4, GIMAP5, GIMAP7, GIMAP8, GMFG, GMPR, GOLGB1, GON4L, GPATCH8, GPR174, GPR18, GPR183, GPX7, GRAMD1A, GRAMD2B, GRAMD4, GRAP, GRB2, GRINA, GRK2, GRK6, GSPT2, GSTK1, GTF2B, GTF3C3, GTPBP4, GYPC, H2AC6, H2AZ2, H2BC21, HABP4, HADH, HCST, HDAC7, HDGFL3, HELQ, HERC2, HERC5, HHEX, HIBCH, HIF1A, HIVEP2, HLTF, HMG20B, HMGA1, HMGB1, HMGB2, HMGN4, HNRNPA2B1, HNRNPD, HNRNPDL, HNRNPF, HNRNPH1, HNRNPH3, HNRNPK, HNRNPM, HNRNPR, HNRNPU, HNRNPUL2, HP1BP3, HSP90AB1, HSPBP1, HUWE1, HVCN1, ID3, IER2, IFITM3, IKZF1, IKZF2, IKZF3, IL16, IL27RA, ING1, INPP1, INPP5B, INPP5D, INPP5K, INTS7, INTS8, IPO8, IQSEC1, IRAG2, IRF3, ITPKB, ITPR1, ITPR2, ITPRIP, ITSN2, JADE2, JMJD1C, JTB, KAT6A, KCTD11, KDM1B, KIAA0040, KLHL22, KMT2A, KMT2E, LAPTM5, LAS1L, LBH, LBR, LCK, LCN2, LGALSL, LIMD2, LMF1, LMO2, LNPEP, LPCAT4, LRATD2, LRRC61, LRRFIP1, LRRK2, LTA, LTB, LUC7L3, LY6E, LYL1, LYN, LYST, MACF1, MAGEH1, MALT1, MAP2K3, MAP3K1, MAP4K1, MAPRE2, MARCHF7, MARF1, MARK2, MAT2B, MATR3, MBD4, MBNL1, MDM4, MED11, MEF2A, MEF2C, MEF2D, MEPCE, METAP2, MFNG, MGAT4A, MID1IP1, MIEN1, MIIP, MINK1, MKNK2, MMD, MMP28, MOB1A, MOB3A, MPHOSPH8, MRFAP1L1, MRM2, MS4A1, MSH3, MSH6, MT-ND1, MTPN, MX1, MYC, MYCBP2, MYL12A, MYLIP, MZF1, N4BP2L2, NAA15, NACA, NAP1L1, NAP1L4, NAPSA, NAT9, NAV3, NBEA, NCF2, NDUFB10, NEDD9, NFATC1, NHERF1, NIN, NIPBL, NOP56, NOP58, NPAS2, NR3C1, NSA2, NSUN3, NT5C2, NT5C3A, NT5C3B, NUCKS1, NUCLEOLIN, NUPR2, ODC1, ORMDL3, OTUD5, OXR1, P2RY10, PABPN1, PAG1, PAICS, PAIP2, PALM, PAPOLA, PARP1, PARP14, PAX5, PCMTD2, PDCD4, PDE4B, PEBP1, PFDN5, PGPEP1, PHF1, PHF23, PHF3, PHF6, PHGDH, PHIP, PIAS4, PIK3AP1, PIK3C2B, PIK3CA, PIK3CD, PIKFYVE, PINK1, PIP5K1C, PITPNB, PJA2, PLCG2, PLEKHA2, PLEKHA3, PLEKHF2, PMEPA1, PML, PNISR, PNN, PNRC1, PNRC2, POLL, POU2AF1, PPA2, PPIB, PPIG, PPM1F, PPP1CC, PPP1R12A, PPP1R16B, PPP1R1B, PPP2R2A, PPP2R5A, PPP3CA, PPP3CC, PPP4R3A, PPP4R3B, PPP6R1, PPWD1, PRAG1, PRDX2, PRKACB, PRKD2, PRKD3, PRMT1, PRP4K, PRPF18, PRPF38B, PRPF39, PRPF40A, PRRC2C, PSAT1, PSIP1, PSMG4, PSPC1, PTGES3, PTP4A2, PTPN18, PTPN6, PTPRC, PTPRCAP, PUM1, PUM3, PURA, PXDC1, PYGB, RAB11FIP2, RABEP2, RABGEF1, RABL2B, RAC2, RACK1, RAD21, RAD50, RADX, RALGPS2, RANBP2, RAP1GDS1, RAPGEF1, RASA1, RASA3, RASAL2, RASAL3, RASGRP2, RASGRP3, RASSF5, RBBP6, RBM25, RBM3, RBM38, RBM39, RBM43, RBM5, RBPJ, RC3H1, RCSD1, RDX, RESF1, RETREG1, REV3L, REX1BD, RFC1, RFC5, RGS14, RGS18, RHBDF2, RHOH, RHOT2, RIF1, RILPL2, RIN3, RING1, RIPOR2, RNASEH2A, RNF122, RNF168, RNF44, RNPC3, RNPS1, ROCK1, RPAP3, RRAGB, RRAS2, RSBN1, RSF1, RSRC1, RSRC2, RTN4, RUNX1T1, RXRB, S100PBP, S1PR1, S1PR3, SAFB, SAFB2, SAMHD1, SART3, SASH3, SCAF11, SCAMP4, SCIMP, SEL1L3, SEPTIN1, SEPTIN11, SEPTIN6, SEPTIN7, SEPTIN9, SERBP1, SERTAD2, SESN1, SESN3, SET, SETDB2, SF1, SF3B1, SF3B2, SFMBT1, SH2D3C, SHOC2, SIGIRR, SIGLEC10, SIRT5, SIT1, SKAP1, SKIL, SLAMF6, SLC35D2, SLC44A2, SLC4A7, SLC9B2, SLF2, SLFN11, SLX4, SMAP2, SMARCA5, SMARCD2, SMC3, SMC5, SMC6, SMCHD1, SMCO4, SMG1, SMIM14, SMIM19, SMIM20, SNAPC1, SNRNP200, SNU13, SNX1, SNX2, SNX25, SON, SP110, SP140L, SPATS2, SPIB, SPOCK2, SPTAN1, SPTBN1, SQOR, SRFBP1, SRPK1, SRPK2, SRRM1, SRRM2, SRSF1, SRSF10, SRSF11, SRSF2, SRSF5, SRSF9, ST13, ST3GAL6, ST6GALNAC2, STAMBPL1, STAP1, STIM1, STIM2, STK17A, STK17B, STK26, STK38, STMP1, STRBP, STX10, STX7, SUCLG2, SUN2, SUPT16H, SYF2, SYK, SYNE1, SYVN1, TADA1, TASOR, TBC1D1, TBC1D10C, TBC1D5, TBCC, TBL1XR1, TBX21, TBXA2R, TCEA1, TCF3, TCF4, TCOF1, TCTN1, TES, TEX10, TEX30, TFDP2, TFEB, TGS1, THAP9, THOC2, THRAP3, TLE4, TLE5, TLK2, TLN1, TLR10, TMA7, TMC6, TMC8, TMEM106B, TMEM131, TMEM131L, TMEM156, TMEM204, TMEM243, TMEM263, TMEM265, TMEM42, TMPO, TNFAIP8, TNFRSF13B, TNFRSF13C, TNRC6A, TOB2, TOLLIP, TOP2B, TOR1B, TOX, TP53BP1, TP53INP1, TPM3, TPMT, TPT1, TRAF3IP3, TRAF5, TRANK1, TRAPPC5, TRIM2, TRIM34, TRMT13, TSC22D3, TSC22D4, TSPYL2, TSPYL4, TTC7A, TTF1, TUBA4A, TUBB4B, TUT4, TUT7, U2SURP, UBA52, UBALD1, UBALD2, UBB, UBD, UBE2D2, UBE2H, UBE2I, UBE3A, UBL7, UBTF, UBXN1, UFL1, UIMC1, UNC119, UPF2, UQCRH, USP1, USP24, USP3, USP34, USP6NL, USPL1, UTP14A, UTP6, UTRN, UXT, VASP, VCL, VPREB3, WDFY4, WDR37, WDR43, WDR74, WDR76, WIPF1, WRN, XPC, XRCC4, XYLT2, YPEL3, YTHDC1, YWHAB, YWHAQ, YWHAZ, ZBED5, ZBTB1, ZBTB18, ZBTB2, ZBTB32, ZBTB38, ZBTB4, ZBTB43, ZBTB7A, ZC3H12D, ZC3H14, ZCCHC7, ZDHHC14, ZFP36L2, ZHX2, ZMYM1, ZMYND11, ZNF106, ZNF148, ZNF227, ZNF292, ZNF296, ZNF318, ZNF395, ZNF414, ZNF507, ZNF512, ZNF638, ZNF644, ZNF706, ZNF827, ZNF830, ZPBP2, ZRANB2

Column: DataSheet_2.xlsx-c17-gene
Caption: as determined by Seurat’s FindAllMarkers, across all clusters. Complete gene lists are given in **Supplementary File 2**  Click here for additional data file
Genes (542): ABCA5, ABHD2, ACAA1, ACLY, ADA2, ADAM10, ADCK5, ADD1, ADD3, ADGRG5, AFF3, AGFG2, AIG1, AK7, ALG5, AMDHD2, ANAPC16, ANKRD46, ANP32A, AP3S1, APBA1, APBB1IP, APOL3, APP, ARHGAP27, ARHGAP35, ARID3A, ARPC5L, ATP5ME, ATP6V1G1, B3GNT2, B4GALT3, BAIAP2L1, BANF1, BCAS4, BCCIP, BCL11A, BCL2L15, BDP1, BET1, BID, BIN2, BLNK, BLOC1S2, BTG2, C1QBP, C1R, C2CD5, C6orf52, C7, CAAP1, CALM1, CAPN15, CARD9, CARHSP1, CAT, CBR4, CBX4, CCDC107, CCDC50, CCNDBP1, CCR5, CD164, CD2AP, CD300LB, CD302, CD37, CD4, CD44, CD5, CD52, CD79A, CDC26, CDC42EP3, CDCA5, CDCA7L, CDIP1, CDK2AP2, CDKN2D, CEACAM1, CFB, CHCHD5, CHCHD7, CHID1, CHPT1, CHUK, CLCC1, CLGN, CMC2, CMPK1, CMTM7, CNBP, CNP, CNPY3, CNPY4, COA1, COA3, COA5, COBLL1, COLGALT1, COX17, COX7A2, COXFA4, CPNE1, CREB3L2, CRTC2, CSF2RB, CTSF, CTSK, CTSS, CYB561A3, CYSTM1, CYTH4, DAD1, DAP, DBNDD1, DDHD2, DDOST, DEAF1, DEGS1, DERL3, DEXI, DGKA, DGKD, DHRS11, DIPK1A, DIPK2A, DNAJB9, DNAJC1, DNAJC10, DNLZ, DNMBP, DNPH1, DOCK8, DPEP2, DPM1, DPM3, DSCAML1, DUSP5, DYNLRB1, DYNLRB2, EID1, EIF4E, ELL, ELN, ELOVL4, EMC6, EMC7, EMC9, ERLIN1, ERP29, ESAM, ESCO1, ETS1, EXOSC10, FABP2, FADS3, FAM107B, FAM168B, FAM171A2, FAM78A, FCER1G, FCRLA, FIG4, FKBP11, FKBP2, FMC1, FNDC3A, FOXP1, FTH1, FUT8, FXYD5, FYB1, GABARAP, GAPT, GCNT1, GET1, GGTA1, GLRX, GNE, GOLM2, GORASP2, GPATCH11, GPR155, GPR171, GPR18, GPR34, GPR65, GRK2, GRN, GTF2H5, GTPBP4, GUCY1A1, H2BC5, HBS1L, HCST, HDGF, HEATR5B, HHEX, HINT2, HM13, HMCES, HSD17B11, HSPB2, IDI1, IFNAR1, IFNAR2, IFT20, IGF2R, IKZF1, IL10RB, IL27RA, IL7R, IMMT, IMPA2, IQGAP2, IQSEC1, IRF7, IRF8, ISCA2, ITGA4, ITGA6, ITGAL, ITGB3, JAM3, JARID2, JMJD1C, JTB, KCNK1, KCNT1, KDM1B, KDM4B, KIAA0513, KIAA2013, KIT, KLHDC3, KNOP1, KRT10, KRTCAP2, L2HGDH, L3MBTL3, LBH, LBR, LEMD2, LEPROTL1, LGALS3, LITAF, LMAN1, LPGAT1, LPXN, LRRC1, LRRC8A, LRRC8D, LRRFIP1, LSM1, LSM5, LSM7, LTB, LY6D, LY6E, LZTS1, MAN1A1, MAN1A2, MAP1LC3B, MCFD2, MCTP2, MED27, MEF2C, MEF2D, MFNG, MGAT4A, MIA3, MICAL1, MICAL2, MORF4L2, MPC2, MPZL1, MSRB1, MT2A, MTCH2, MTUS1, MYB, MYCL, MYD88, MZT2B, NABP1, NANS, NCAPH, NDUFA13, NDUFAF3, NDUFB1, NDUFB5, NDUFC1, NEURL1, NIBAN3, NOTCH2, NOTCH3, NPC1, NPC2, NUP214, OGFRL1, OLFML2B, OPTN, ORMDL3, OSBP2, OSTC, OSTN, P2RY10, P2RY6, PABPC1, PACSIN1, PAIP2, PARK7, PAXX, PCYOX1L, PDCD4, PDGFA, PDGFRL, PDK4, PDLIM2, PGA5, PGLS, PI4K2B, PIK3AP1, PITPNB, PJA2, PLCB4, PLD4, PLEKHB2, PLIN3, PLP2, PLPP5, PLXNA2, PNRC2, POLR1B, POLR2E, POLR2L, PPIL3, PPM1F, PPP1R16B, PRODH, PSENEN, PSMB10, PTPN18, PTPN6, PTPN7, PTPRCAP, PTPRF, PTTG1IP, RAB31, RAB3C, RAB5IF, RABIF, RAC2, RASAL2, RASGRP2, RBL2, RCAN3, RECQL5, REEP5, RGCC, RHOQ, RILPL2, RMND5B, RNF130, RNF149, RNF157, RNF5, ROMO1, RPA1, RPA3, RPN1, RPN2, RRAGD, RRBP1, RRP1B, RUNX1, RUNX2, S100PBP, SACM1L, SAP30BP, SARAF, SASH3, SCAMP3, SCAND1, SDC4, SEC11C, SEC31A, SEC61A1, SEC61G, SEC63, SELENOF, SELENOS, SELENOT, SELL, SEPTIN1, SEPTIN11, SERINC3, SERP1, SETX, SFT2D1, SGCA, SH3YL1, SIT1, SLAMF7, SLC12A4, SLC12A9, SLC15A4, SLC1A4, SLC1A5, SLC25A39, SLC27A1, SLC2A8, SLC33A1, SLC35B1, SLC41A2, SLC44A2, SLC4A7, SLC7A5, SMARCA4, SMIM11, SMIM5, SNRPB, SNX18, SNX25, SNX9, SOD1, SPATS2, SPCS1, SPCS2, SPCS3, SPIB, SPINT2, SPN, SRM, SRP14, SRPRA, SRPRB, SS18L2, SSB, SSR1, SSR2, SSR3, SSR4, ST6GALNAC2, ST6GALNAC4, STAMBPL1, STAP1, STARD7, STK26, STMP1, STRBP, STT3A, STT3B, STX7, SULF2, SUPT5H, SURF4, SYNDIG1L, SYNGR3, SYPL1, SYS1, SYVN1, TAB1, TCF4, TECR, TEX2, TIMM8B, TIPARP, TLE5, TLR3, TLR9, TM6SF1, TM9SF2, TMA7, TMC6, TMCO1, TMED2, TMED3, TMEM109, TMEM132A, TMEM147, TMEM14C, TMEM156, TMEM158, TMEM167A, TMEM179B, TMEM208, TMEM230, TMEM258, TMEM263, TMEM97, TNFSF8, TOMM6, TOP1, TOR1A, TOR1B, TPD52, TPI1, TPM3, TPT1, TRAF4, TRAM1, TRIM8, TRMT112, TSPAN5, TTC17, TTC28, TTC7A, TUBGCP2, TWF2, TXNDC16, TXNL4A, TYK2, U2AF1L4, UBALD2, UBL5, UGP2, UHRF1, UNC5B, UNC93B1, UROS, USO1, USP20, UTP23, VASH1, VOPP1, VSIG2, XTBD1, YWHAQ, ZAP70, ZC3H10, ZDHHC13, ZDHHC21, ZMYND11, ZNF292, ZNF318, ZNF706, ZNF711, ZP3, ZSWIM7, ZYX

Column: DataSheet_2.xlsx-c18-gene
Caption: as determined by Seurat’s FindAllMarkers, across all clusters. Complete gene lists are given in **Supplementary File 2**  Click here for additional data file
Genes (993): AARS1, ABCA5, ABI2, ABRAXAS1, ACBD3, ACSF2, ADCK5, AFF2, AFG3L2, AGPAT3, AHNAK, AK7, AKAP5, AKAP9, AKTIP, ALCAM, ALG14, ALG5, AMZ2, ANKRD12, ANTKMT, ANTXR2, ANXA6, AOPEP, APOL3, AQP3, ARCN1, ARF1, ARFGAP3, ARFIP2, ARGLU1, ARHGAP12, ARHGAP6, ARID3A, ARL1, ARL6IP4, ARMC2, ARMCX3, ARPC5L, ARSG, ARV1, ASCC3, ASH1L, ASNS, ASPHD2, ATF4, ATG13, ATL3, ATOSA, ATOX1, ATP5ME, ATP5MG, ATP5PF, ATP5PO, ATP8B2, ATRX, AUP1, B4GALT3, BAG2, BCAT1, BCCIP, BCL2, BET1, BHLHE41, BIN2, BLK, BLNK, BMI1, BRD2, BRD8, BRD9, BSG, BTD, BTK, CAB39L, CACFD1, CADPS2, CALCOCO1, CALR, CANX, CARD11, CARS1, CARS2, CBX6, CBX7, CCDC102A, CCDC117, CCDC47, CCDC59, CCDC69, CCND2, CCNDBP1, CCNG1, CCPG1, CCR10, CD164, CD27, CD37, CD48, CD52, CD69, CD79A, CD79B, CD81, CDC50A, CDIP1, CDK2AP2, CDK5RAP2, CDK5RAP3, CDKAL1, CDKN1B, CDKN2C, CDV3, CEACAM1, CEP57, CEP68, CEP70, CEP78, CEP95, CFAP36, CFL2, CHAC2, CHCHD10, CHCHD2, CHCHD7, CHD4, CHD7, CHID1, CHKA, CHML, CISD1, CISD2, CITED2, CKAP4, CLDN3, CLIC4, CLINT1, CLPTM1L, CMPK1, CNBP, CNP, CNPY2, COG3, COMMD3, COPA, COPB1, COPB2, COPE, COPG1, COPS4, COPZ1, COPZ2, COX17, COX4I1, COX5B, COX6A1, COXFA4, CPEB3, CREB3L2, CREBRF, CREBZF, CRELD2, CRIP3, CRIPT, CRLS1, CRYBA4, CSK, CST6, CTCF, CTPS2, CTR9, CTSF, CUTA, CUX1, CXXC5, CYFIP2, CYP20A1, DAD1, DAP, DCLRE1A, DDOST, DDRGK1, DDX1, DDX17, DDX3X, DDX46, DDX5, DENND2D, DENND5B, DERL1, DERL3, DEXI, DHRS11, DHX29, DHX57, DLAT, DNAJA1, DNAJB11, DNAJB2, DNAJB9, DNAJC1, DNAJC10, DNAJC2, DNAJC25, DNAJC3, DNMT1, DPH7, DPM1, DPM3, DUSP11, DXO, DYNLL1, DYNLT3, E2F6, EAF2, EBAG9, EBP, ECPAS, EDC4, EDEM2, EDEM3, EEF1A1, EEF1B2, EEF1D, EEF1G, EEF2, EFHB, EGR1, EHBP1, EIF1, EIF2AK3, EIF2B4, EIF2S2, EIF2S3, EIF3CL, EIF3G, EIF3J, EIF4A2, EIF4B, EIF4EBP2, EIF4G2, EIF5, EIF5A, ELK3, ELL2, ELOB, EMC9, EML4, EMP3, ENTPD4, ENTPD6, EPRS1, ERGIC1, ERGIC2, ERGIC3, ERLEC1, ERN1, ERO1B, ERP29, ERP44, ESF1, ESR1, ETS1, EXOC2, EXOSC10, F2R, FADS3, FAIM, FAM107B, FAM111B, FAM177A1, FAM204A, FAM3C, FAU, FBXO9, FBXW2, FCER2, FCMR, FDX1, FGFR1OP2, FHL2, FICD, FIS1, FKBP11, FKBP14, FKBP2, FKBP3, FNBP4, FNDC3A, FNDC3B, FRMD6, GADD45A, GADD45GIP1, GANAB, GET4, GFPT1, GGH, GIGYF2, GIMAP4, GIMAP5, GINM1, GLCCI1, GLMP, GLT8D1, GMDS, GMNN, GMPPA, GMPPB, GNAS, GNE, GNL3, GNPDA1, GNPNAT1, GOLGA2, GOLGA3, GOLGA4, GOLGA5, GOLGB1, GOLM2, GOLPH3L, GOLT1B, GORASP2, GPAA1, GPN2, GPR18, GRAMD2B, GRAMD4, GSPT1, GTF2E2, GTF2F1, GYPC, H2AC6, H2AZ2, HAGH, HAX1, HBP1, HBS1L, HCFC2, HDAC7, HDLBP, HERC5, HERPUD1, HIBCH, HM13, HMCES, HMGB1, HNRNPA2B1, HNRNPAB, HNRNPD, HNRNPF, HNRNPH1, HNRNPK, HNRNPL, HNRNPM, HNRNPR, HPF1, HSP90B1, HSPA13, HSPA2, HSPA5, HSPB2, HSPE1, HYAL3, HYOU1, HYPK, IBTK, IDE, IDH2, IDI1, IER2, IFRD2, IFT20, IFT52, IK, IKBIP, IKZF1, IKZF2, IKZF3, IL27RA, IL2RB, INO80B, IQCB1, IQSEC1, IRAG2, IRF2, IRF4, IRF7, ISCU, ISG20, ITGA5, ITGA6, ITM2B, JCHAIN, JMY, JTB, JUND, KAT6A, KAT6B, KCTD11, KDELR1, KDELR2, KDELR3, KIAA0040, KLHDC2, KLHL17, KMT2A, KMT2E, KRR1, KRTCAP2, LAPTM4A, LAPTM4B, LARP1B, LARP4, LARS1, LBR, LCORL, LMAN1, LMAN2, LNP1, LPAR6, LRRC59, LSM14B, LUC7L3, LY6E, LYSMD2, LYSMD3, MACO1, MAGEH1, MAGT1, MAN1A1, MAN1A2, MAN2A1, MAN2B1, MANF, MAP1LC3B, MAPK1IP1L, MARCHF6, MARF1, MATR3, MBNL2, MDH1, MED12L, MEF2B, MEF2C, MEF2D, MESD, MFNG, MGAT2, MGAT4A, MGAT5, MIA3, MILR1, MLEC, MOGS, MON2, MORF4L2, MPG, MPHOSPH8, MPST, MPV17, MPV17L2, MRFAP1L1, MS4A1, MSI2, MSMO1, MSRA, MSRB1, MT-CO1, MT-CO3, MT-ND1, MT-ND5, MTDH, MTREX, MTSS1, MYDGF, MZB1, N4BP2, N4BP2L2, NACA, NADK2, NAF1, NANS, NARS1, NAV3, NBEA, NBN, NCLN, NDFIP2, NDRG1, NDUFA1, NDUFA2, NDUFA6, NDUFA7, NDUFAF8, NDUFB10, NDUFB11, NDUFB5, NDUFB7, NDUFV1, NEK6, NFAT5, NFXL1, NGLY1, NHERF1, NKAP, NKIRAS1, NKTR, NME1, NME2, NOP10, NPAS2, NPLOC4, NPM3, NRBP1, NRDC, NSA2, NSD3, NT5C3A, NT5DC2, NUAK2, NUCB2, NUCKS1, NUCLEOLIN, NUP50, NUPR1, ODC1, OGT, OLA1, ORMDL3, OS9, OSBPL10, OSBPL1A, OSBPL2, OSTC, OTUD5, P3H1, P4HA2, P4HB, PACSIN1, PAIP2, PAIP2B, PAM, PARK7, PARM1, PARP1, PARP16, PARP2, PARP8, PARVB, PBXIP1, PCYT1A, PDCD4, PDE4DIP, PDIA3, PDIA4, PDIA5, PDIA6, PDXDC1, PFDN5, PFDN6, PGM3, PGRMC2, PHAX, PHF1, PHGDH, PIGK, PIGP, PIGT, PIK3CA, PIM2, PIN4, PITPNB, PKIA, PKN2, PLCG2, PLEKHA3, PLEKHH3, PLP2, PLPP3, PLPP5, PM20D2, PNISR, PNN, PNRC2, POFUT2, POLE3, POLG2, POLR1D, POLR2B, POLR2L, POLR3B, POLR3F, POU2AF1, PPIB, PPME1, PPP1R35, PPP3CC, PRDM1, PRDM2, PRDX2, PRDX4, PRDX5, PRDX6, PREB, PRELID3A, PRKD2, PROB1, PRP4K, PRPF38A, PRPF38B, PSAT1, PSIP1, PSMB1, PSMB5, PSMB8, PSMC1, PSMC3, PSMD12, PSMD3, PSMD8, PSMG2, PSMG4, PTGES3, PTGR1, PTK2B, PTP4A2, PTPRCAP, PTTG1IP, PURA, PUS3, PYCR1, QDPR, QPCTL, QSOX2, RAB18, RAB1A, RAB29, RAB3GAP1, RAB5IF, RABAC1, RACK1, RAD17, RAD50, RALGPS2, RALY, RASA2, RASGRP3, RASSF8, RB1, RBBP6, RBM25, RBM33, RBM39, RBM5, RC3H1, RCN2, RCN3, RDX, REEP5, RER1, RERE, REST, REX1BD, REXO2, RFC1, RGCC, RGS18, RHBDD1, RHOQ, RINL, RINT1, RNF144A, RNPC3, RNPS1, ROMO1, RPAP2, RPAP3, RPN1, RPN2, RRAGB, RRBP1, RSBN1L, RSRP1, RTRAF, RUNX1T1, SAR1A, SAR1B, SARAF, SART3, SASH3, SAYSD1, SCAMP4, SCAND1, SCFD1, SCOC, SDC1, SDF2, SDF2L1, SDF4, SEC11C, SEC13, SEC23B, SEC24A, SEC24D, SEC31A, SEC61A1, SEC61B, SEC61G, SEC62, SEC63, SEL1L, SELENOF, SELENOK, SELENOM, SELENOS, SEPTIN11, SEPTIN9, SERP1, SESN1, SET, SETBP1, SF3B2, SF3B6, SFXN4, SGSM2, SH2B1, SIAE, SIL1, SIT1, SKIL, SLAMF1, SLAMF7, SLC10A7, SLC16A11, SLC17A9, SLC1A4, SLC1A5, SLC25A26, SLC30A5, SLC30A7, SLC33A1, SLC35B1, SLC35C1, SLC38A2, SLC39A7, SLC3A2, SLC41A1, SLC66A3, SLC7A10, SLC7A5, SMAP2, SMCHD1, SMDT1, SMG6, SMIM11, SMIM14, SNAPC2, SND1, SNRNP25, SNRPN, SNX25, SNX29, SOCS4, SON, SPATA24, SPATS2, SPCS1, SPCS2, SPCS3, SPG21, SPRYD4, SPTAN1, SPTBN1, SPTY2D1, SRFBP1, SRM, SRP14, SRP54, SRP68, SRP72, SRP9, SRPRA, SRPRB, SRRM1, SRRM2, SRSF5, SRSF6, SRSF9, SS18L2, SSB, SSBP3, SSR1, SSR2, SSR3, SSR4, ST13, ST6GALNAC2, ST6GALNAC4, ST7, STAM, STAP1, STARD13, STMP1, STRBP, STT3A, STT3B, STX10, STX5, SUCLG1, SUCO, SUOX, SUPT5H, SURF1, SURF4, SYF2, SYMPK, SYVN1, TAB1, TASOR2, TBC1D15, TBL2, TCEA1, TCF25, TCF3, TCF4, TENT5C, TET1, TEX30, TGFBR3, THAP5, THAP7, THAP9, THOC2, TIMP2, TIPARP, TLE4, TLK1, TM2D1, TM9SF2, TM9SF3, TMBIM4, TMBIM6, TMC6, TMCO1, TMED10, TMED2, TMED3, TMED4, TMED7, TMED9, TMEM106B, TMEM147, TMEM14A, TMEM167A, TMEM208, TMEM214, TMEM218, TMEM223, TMEM243, TMEM258, TMEM263, TMEM39A, TMEM59, TMEM60, TMEM97, TMF1, TNFRSF13B, TNFRSF13C, TNFRSF17, TNFSF10, TNS3, TOB2, TOMM22, TOP1, TOR1A, TOR2A, TP53I13, TP53INP1, TPD52, TPST2, TPT1, TRABD, TRAF3IP3, TRAF4, TRAM1, TRAM2, TRAPPC2L, TRAPPC3, TRAPPC5, TRIB1, TRIM2, TRIM28, TRIP11, TRMT112, TRMT13, TRMT44, TSLIG3A, TSPAN13, TSR1, TST, TTC17, TUT4, TUT7, TVP23B, TWF1, TXNDC11, TXNDC15, TXNDC5, TXNL4A, U2AF1, UAP1, UBA5, UBA52, UBALD2, UBB, UBE2D3, UBE2E3, UBE2G2, UBE2H, UBE2J1, UBE2K, UBE2Q2, UBE2V1, UBL5, UBR7, UBXN4, UFC1, UFL1, UFM1, UGDH, UGP2, UNC50, UPF2, UQCC5, UQCR11, UQCRB, UQCRH, UQCRQ, USE1, USO1, USP22, USP47, UTP11, UTP25, VARS1, VEGFA, VKORC1, VPREB1, VPREB3, VPS26A, VPS37B, VPS53, VSIG10L, WDFY1, WHR1, WIPI1, WRN, XBP1, YIF1A, YIPF2, YIPF3, YIPF5, YME1L1, YPEL3, ZBED5, ZBTB1, ZBTB20, ZBTB25, ZBTB38, ZBTB4, ZC3H10, ZC3H11A, ZC3H14, ZCCHC7, ZCCHC9, ZFP36L2, ZHX2, ZKSCAN1, ZMIZ2, ZNF24, ZNF354A, ZNF395, ZNF507, ZNF511, ZNF576, ZNF608, ZNF644, ZNF706, ZNF827, ZNF830, ZNHIT1, ZP3, ZRANB2

Column: DataSheet_2.xlsx-c19-gene
Caption: as determined by Seurat’s FindAllMarkers, across all clusters. Complete gene lists are given in **Supplementary File 2**  Click here for additional data file
Genes (9): EIF3K, F2RL2, FCER1A, KCNK16, MS4A8, PDK4, RUNX3, VSIG2, ZC3H10

Column: DataSheet_2.xlsx-c20-gene
Caption: as determined by Seurat’s FindAllMarkers, across all clusters. Complete gene lists are given in **Supplementary File 2**  Click here for additional data file
Genes (1061): AASDHPPT, ABCC5, ABCG1, ABHD13, ABHD17A, ACACA, ACBD6, ACIN1, ACSL3, ACTG1, ACTN4, ADAM17, ADAM8, ADAM9, ADAMTSL4, ADCY6, ADGRG6, ADM2, ADORA2A, ADPRH, ADTRP, AEBP2, AFG3L2, AFTPH, AGRN, AGTRAP, AHCYL1, AHI1, AKAP13, AKAP5, AKAP9, ALAS1, ALCAM, AMER1, ANAPC5, ANKH, ANKIB1, ANKRD11, ANKRD12, ANKRD13A, ANKRD33B, ANTXR2, AP1S3, APBB2, APLP1, APOBEC3H, APPL1, ARGLU1, ARHGAP10, ARHGAP22, ARHGAP28, ARHGAP31, ARHGAP32, ARHGEF12, ARHGEF3, ARID2, ARID4A, ARID4B, ARID5B, ARL13B, ARRDC2, ART3, ASAH1, ASAP1, ASB14, ASB3, ASH1L, ASXL1, ATF2, ATF4, ATF7IP, ATG16L1, ATG4D, ATL2, ATOSA, ATP13A3, ATP2A2, ATP2B1, ATP6V0A1, ATRX, ATXN10, AUP1, B4GALT5, BASP1, BAZ1A, BAZ1B, BAZ2A, BAZ2B, BCL2A1, BCL2L14, BCLAF1, BHLHE41, BIRC2, BIRC3, BLTP3A, BMP2K, BNIP2, BNIP3L, BOD1L1, BPTF, BRMS1L, BRWD1, BSG, BTBD10, BTG1, C8G, CACNA1H, CACNB3, CACYBP, CAMK2D, CAMLG, CARD6, CARMIL1, CASP8, CATSPERG, CBX4, CCDC136, CCDC14, CCDC32, CCDC47, CCDC88A, CCDC9, CCL17, CCL22, CCNG2, CCNT2, CCR7, CCSER2, CCT8, CD274, CD82, CD83, CD84, CDC123, CDC37, CDC42BPA, CDC42BPB, CDC42EP4, CDC50A, CDHR1, CDK13, CDK14, CDK20, CDKN1A, CDKN2D, CDYL, CEP170, CEP350, CERS6, CFAP97, CFD, CFLAR, CHD3, CHD6, CHD9, CHIC2, CHKA, CHMP5, CHN1, CHRNE, CHST2, CIDEA, CITED2, CLASP2, CLDN4, CLEC6A, CLIC2, CLIP1, CLK1, CLTB, CNDP2, CNOT1, CNOT4, CNOT7, CNRIP1, COMMD3, COPA, COPG1, COPS2, COPZ1, COQ10B, COX7A1, CPEB4, CPLANE1, CPNE1, CPNE2, CPSF6, CREBRF, CRISPLD2, CRYBG3, CSNK1G1, CSNK1G3, CSRNP1, CSRP1, CTBP2, CTDNEP1, CTNNA1, CTNNBIP1, CTSB, CTSH, CUL1, CWF19L2, CXCL10, CXCL16, CXCL9, CYB5B, CYFIP1, CYLD, CYP20A1, CYP4V2, CYRIA, CYTH1, DAAM1, DAPK1, DAPP1, DAXX, DBN1, DBNL, DDHD1, DDIT4, DDRGK1, DDX17, DDX5, DDX6, DENND4A, DENND4C, DENND5A, DEPDC5, DEPDC7, DHX16, DHX58, DIXDC1, DLGAP4, DMXL2, DNAJB4, DNAJC8, DNASE1L3, DNM2, DNMT3A, DOCK10, DOCK7, DOK5, DPM1, DPY19L1, DPYSL2, DTD1, DUSP2, EAPP, EBP, ECM1, EEA1, EFHD2, EFR3B, EIF2B4, EIF2S3, EIF3D, EIF3E, EIF5B, ELAVL1, ELK3, ELOF1, EMC10, EMC6, EMILIN2, ENTR1, EP300, EPB41, EPC1, EPS15, EPSTI1, ERAP1, ERC1, ERP44, ETV3, ETV6, EVL, EXOC6, EYA2, EZH2, FADS2, FAF2, FAHD1, FAM114A1, FAM149B1, FAM229A, FAM241A, FAM3A, FARSB, FAS, FBXL17, FBXO2, FBXW12, FBXW5, FCHSD2, FER, FERMT3, FIP1L1, FKBP1A, FKBP4, FKBP8, FLNA, FLNB, FLOT1, FMR1, FN1, FNBP1, FNBP4, FNIP1, FOXO1, FOXS1, FRYL, FSCN1, FSTL3, FTL, FUNDC2, FXR1, FXR2, GABARAPL1, GABBR1, GADD45B, GALK1, GALNT7, GAN, GARRE1, GCC2, GCDH, GCNT1, GCSAM, GDI1, GGTA1, GJA4, GK5, GLDC, GLRX5, GNB1, GNB5, GNPDA1, GOLGA2, GOLGB1, GOLIM4, GOPC, GPAT4, GPATCH2, GPATCH8, GPBP1, GPC1, GPR107, GPR132, GPR15LG, GPR183, GPR52, GRAMD2A, GRK3, GRPEL1, GSK3A, GTF2E2, GTF3C1, GTPBP2, GTPBP3, GUK1, GYPC, HCFC2, HECTD4, HEXB, HIBADH, HIPK2, HIVEP1, HMGA1, HNRNPA2B1, HNRNPC, HNRNPDL, HNRNPH1, HNRNPH3, HNRNPR, HNRNPUL1, HNRNPUL2, HP1BP3, HSD17B11, HSD17B12, HSP90AA1, HSPA1A, HSPA4, HSPH1, HUWE1, HYAL1, HYAL2, HYOU1, HYPK, IBTK, ICE1, IDO1, IER3, IFIT5, IFNAR1, IGFLR1, IGSF3, IKBKB, IKZF2, IL12B, IL15, IL17RC, IL21R, IL27, IL4I1, IL4R, IMPA1, INPP5B, INPP5D, INPP5F, INPP5K, IPO7, IQCC, IRF1, IRF2, IRF3, IRF4, ISOC2, ISY1, ITGB3, ITM2C, ITPK1, JADE2, JAG1, JAK1, JAK3, JMJD1C, JUN, JUNB, KANSL2, KATNIP, KCNK6, KCNN1, KCTD20, KDM2A, KDM2B, KDM3A, KDM4A, KDM4C, KEAP1, KIAA1671, KIF13B, KIF1C, KIF3B, KIRREL2, KLF6, KLF7, KMT2A, KMT2C, KMT2D, KMT2E, KMT5B, KPNA3, KPNA4, KRI1, KTN1, LAMP2, LAMP3, LAMTOR3, LAP3, LARP1, LAT, LCOR, LCORL, LDB1, LDLRAD3, LENG8, LEPROTL1, LGMN, LIMA1, LIMCH1, LIPG, LITAF, LMAN2, LMBR1L, LMO2, LNPEP, LONRF1, LPCAT1, LRCH1, LRIF1, LRP10, LRRK1, LSP1, LUC7L3, LY75, LYN, MACF1, MACO1, MAD2L2, MAFF, MALSU1, MALT1, MAOA, MAP2K1, MAP3K1, MAP3K3, MAP3K8, MAP4, MAP4K4, MARCKS, MARCKSL1, MARK2, MARVELD1, MAT2A, MBNL1, MBNL2, MCL1, MCM3AP, MCM9, MDFIC, MDM2, MDM4, MED12, MED13, MED13L, MED6, MEMO1, MEN1, METTL26, MEX3C, MGA, MGAT1, MIA3, MICALL1, MICU2, MIER1, MIGA1, MINK1, MITF, MIX23, MKLN1, MLLT6, MNAT1, MOB1B, MOB3A, MOCS2, MOV10, MRAS, MRTO4, MSL1, MSN, MT-CO1, MT-CO3, MT-ND1, MT-ND5, MTHFR, MTM1, MTMR4, MXD1, MYADM, MYB, MYCBP2, MYH9, MYO1C, MYO1G, MYO6, MYO9A, MYO9B, N4BP1, N4BP2L2, NADK, NAIF1, NAMPT, NAV1, NCAPD2, NCBP1, NCOA2, NCOA3, NCOA4, NCOA7, NCOR1, NCOR2, NDST2, NDUFA3, NEK3, NF2, NFKB2, NFKBIA, NHERF1, NIN, NIPBL, NKTR, NMNAT1, NMT1, NOC3L, NOCT, NOL4L, NOP53, NR4A3, NRAS, NRDE2, NRP2, NSD1, NSD3, NUAK2, NUB1, NUDC, NUDT2, NUFIP2, NUP153, NUPR1, OAT, OGA, OGDH, OGFRL1, OTULIN, OXTR, PABPC1, PABPN1, PACSIN2, PAFAH1B1, PALM2AKAP2, PAN3, PAOX, PARP10, PARP11, PAXBP1, PCF11, PCGF5, PCMTD1, PCNP, PCNX1, PCOLCE, PCYT1A, PDCD11, PDCD1LG2, PDGFRL, PDLIM4, PDS5A, PEAK1, PELI1, PELP1, PFDN5, PFKFB3, PHACTR1, PHF12, PHF14, PHF3, PI4KA, PIK3C2B, PIK3R3, PIM1, PIP5K1A, PJA2, PKN2, PKN3, PLCL2, PLEK, PLEKHA1, PLEKHB2, PLEKHF2, PLEKHO1, PLK2, PLRG1, PLXNC1, PMPCB, PNISR, PNN, PNRC1, POGLUT1, POLR2K, POP7, PPA1, PPFIA1, PPHLN1, PPM1B, PPM1D, PPM1G, PPP1R10, PPP1R12A, PPP1R15B, PPP1R18, PPP1R9A, PPP2R1A, PPP4R3B, PPT2, PPTC7, PRAM1, PRDM2, PREX1, PRKCD, PRP4K, PRPF38A, PRPF38B, PRPF39, PRR13, PRR14L, PRRC2C, PRSS2, PSEN2, PSMB10, PSMD11, PSMG2, PTBP1, PTBP2, PTDSS1, PTGIR, PTK2, PTK2B, PTMS, PTPN1, PTPN13, PTPRCAP, PTPRE, PVR, PYCR3, R3HCC1L, RAB10, RAB35, RAB7A, RAB8B, RAB9A, RABGAP1L, RAD23B, RALB, RALBP1, RALGAPA1, RALGPS1, RANBP2, RAP1GDS1, RAP2B, RAP2C, RAPGEF2, RASSF2, RASSF3, RASSF4, RASSF5, RBBP6, RBCK1, RBM12B, RBM23, RBM25, RBM39, RBM4, RBM43, RBM5, RBPMS, RCHY1, RCSD1, REL, RELB, RELCH, RELT, REV3L, RGS1, RGS16, RHBDF1, RIC1, RIN3, RIOK3, RNF115, RNF145, RNF150, RNF167, RNF19A, RNF19B, RNF220, RNMT, RNPC3, ROCK2, RPN2, RPP30, RRAS, RRBP1, RSF1, RSRC1, RSRC2, RSRP1, RTN3, RTN4, RUBCN, S1PR5, SACS, SAFB, SAFB2, SAMSN1, SAP25, SBNO1, SBNO2, SCAPER, SCN3A, SDF4, SDHC, SEC11A, SEC13, SEC14L1, SEC24B, SEC24D, SEC61A2, SELENON, SELENOS, SELENOT, SELPLG, SEPTIN9, SERPINB1, SERPINB9, SERTAD2, SESN3, SETD4, SETD5, SETDB2, SETX, SF1, SF3B1, SFXN4, SGK1, SGPL1, SH2D3A, SH3GLB1, SH3KBP1, SHISA4, SHISA5, SHPRH, SIK2, SINHCAF, SKIL, SLAMF1, SLAMF7, SLC27A3, SLC2A8, SLC30A1, SLC30A4, SLC35E3, SLC39A10, SLC39A13, SLC44A1, SLC61A1, SLC66A1, SLC6A12, SLC7A1, SLC7A11, SLCO5A1, SLTM, SMAGP, SMAP2, SMARCA5, SMARCB1, SMARCC1, SMCO4, SMG1, SMIM7, SMURF2, SNAP23, SNAPIN, SNRNP27, SNRNP48, SNRPN, SNTB1, SNX27, SOCS2, SON, SOS2, SP1, SP110, SPAG9, SPAST, SPECC1L, SPEN, SPNS1, SPRED1, SPSB1, SQSTM1, SRA1, SRFBP1, SRGAP2, SRGN, SRRM1, SRRM2, SRSF5, SRSF6, SRSF7, SSH1, SSNA1, SSRP1, ST18, ST3GAL2, ST3GAL6, ST7, ST8SIA4, STAP2, STAT3, STAT5A, STAT5B, STK17A, STK17B, STK4, STRAP, STRIP2, STXBP3, SUCO, SUGP2, SUGT1, SUPT16H, SVBP, SWAP70, SWT1, SYNE2, SYNGR2, TAB2, TACC1, TANK, TAOK3, TAX1BP3, TBC1D1, TBC1D4, TBC1D8, TBL1X, TCP11L1, TDG, TFDP2, TFRC, TGFBR1, TGIF2, THRAP3, TLE4, TLR5, TLR6, TM4SF5, TMCC3, TMED9, TMEM120B, TMEM131L, TMEM150C, TMEM35A, TMEM59, TMEM63B, TMOD3, TMT1A, TMTC4, TNFAIP2, TNFAIP3, TNFRSF1B, TNFRSF9, TNFSF13B, TNIP1, TNIP2, TNK2, TOB1, TOP2B, TOPORS, TOR3A, TP53INP1, TP53RK, TPD52L2, TRADD, TRAF1, TRAF2, TRAF3, TRAF5, TRAF6, TRAFD1, TRAK1, TRANK1, TRAPPC10, TRIM21, TRIM26, TRIM68, TRIM8, TRIO, TRIP10, TRIP12, TRIP4, TRPM7, TRPV2, TSC22D3, TSGA10, TSKU, TSPAN17, TSPAN3, TSPAN33, TTC3, TTF1, TUBA1B, TUBB, TUBB6, TUT7, TXNIP, TXNRD1, UBA2, UBC, UBD, UBE2E1, UBE2V2, UBL3, UBN1, UBTF, UBXN1, UHRF2, UNC13D, UPF2, USP1, USP12, USP18, USP33, USP34, USP39, USP40, USP9X, VAMP5, VAPB, VCP, VEGFB, VPS13B, VPS26A, VPS29, VPS4A, VPS54, VWA1, WAPL, WARS1, WDFY4, WDR25, WDR41, WDR7, WNK1, WNT5B, WTAP, WWP2, XPNPEP1, YBEY, YIF1B, YTHDC1, YWHAQ, ZBP1, ZBTB10, ZBTB17, ZBTB18, ZBTB21, ZBTB35, ZBTB38, ZBTB4, ZBTB40, ZBTB49, ZBTB7A, ZC3H12C, ZC3H12D, ZC3H7A, ZDHHC14, ZDHHC3, ZEB2, ZFC3H1, ZFP36L1, ZFP57, ZFYVE1, ZMAT2, ZMYM5, ZMYND15, ZNF205, ZNF217, ZNF226, ZNF292, ZNF354A, ZNF366, ZNF462, ZNF609, ZNF618, ZNF638, ZNF644, ZNHIT6, ZNRF1, ZZEF1
